Paper: PMC11794407
Gene lists read by software from the paper's tables and supplementary files (Rummagene). Names were converted to human gene symbols, whatever the organism studied; row order is not kept.

Column: 415_2025_12909_MOESM1_ESM.docx-2-Protein_ID
Genes (48): LUM SLC1A2 CTBS MANBA HEG1 NUCB1 PGAM1 IL1RN HABP2 SHISA5 CRNN ATP12A CP CNTN6 NTM LTBP1 CPB2 GAP43 CDH10 CANX PTPRD VDAC2 RTBDN CHAD PCDH8 CTSA PCP4 GDI1 MIA COL1A1 SDCBP CTSB MAN2A1 MEGF8 PSAP KHDRBS1 MARCKS MLEC FUCA1 MDH2 CANT1 LRP11 NRP2 RPL5 KLK6 CNTN4 SIGLEC14 CRABP1

Column: 415_2025_12909_MOESM1_ESM.docx-3-Protein_ID
Genes (49): CASP14 CSF1 SFN YWHAE DCC FSTL5 PNP PRKCSH LDHB CPQ CHAD LMNA LTBP1 SKP1 ITIH5 SCG2 SELENBP1 IGFALS PCDHAC2 HSP90B1 C1QA KLK6 LYVE1 CSTB PCDH7 CDH4 SDCBP NPDC1 FKBP1A CDH10 PLXDC1 PCSK2 COL1A2 PTPRR ART3 COL11A1 CTSA OSCAR EPB41 IGFBP7 SERPINB12 DSC1 RAN ARPC3 POMGNT1 NUCB1 CDH2 CALY TGFBI

Column: 415_2025_12909_MOESM1_ESM.docx-4-Protein_ID
Genes (49): GDI2 LY6H SERPINI1 ORM2 AHCY LSR PDYN NUCB1 SERPINF2 ART3 CDH15 EIF4A1 NRN1 ITIH4 CTBS CLU BCAN THY1 APOF ARF1 NAPRT HSPA5 NUP85 CP ANK1 CHGB HSPA6 PARK7 UBE2V2 A2M LRP11 PRKCSH MEGF9 MAN2A1 CDH13 C1QTNF4 IL6ST AXL ISLR2 PIP PSMA3 ACTBL2 CBLN4 HBA1 ADA2 TGM1 ACTG1 NLGN1 PEBP1
